Paper: PMC11512073
Gene lists read by software from the paper's tables and supplementary files (Rummagene). Names were converted to human gene symbols, whatever the organism studied; row order is not kept.

Column: 41698_2024_737_MOESM1_ESM.pdf-6-Gene
Genes (14): ACTB, ALYREF, E2F1, E2F4, E2F6, EIF4E2, ELAVL1, MYC, NSUN2, RPS6KA3, RPS6KB2, RPTOR, SP2, ULK1

Column: 41698_2024_737_MOESM3_ESM.xlsx-Supplementary_Data_1-Supplementary_Data_1_Differentially_Expressed_Genes_DEGs_revealed_by_transcriptome_analysis
Genes (2394): ABCA1, ABCA3, ABCA5, ABCB6, ABCB8, ABCB9, ABCC10, ABCC3, ABCF3, ABCG1, ABCG2, ABHD12, ABLIM3, ABTB3, ACADS, ACAP1, ACBD4, ACCS, ACER2, ACER3, ACOT2, ACOX2, ACP3, ACSS1, ACTA1, ACTA2, ACTR1B, ACTR3C, ACY1, ACY3, ACYP1, ADAM11, ADAM21, ADAM22, ADAM23, ADAM8, ADAMTS19, ADAMTS6, ADAMTSL5, ADAP2, ADCY9, ADGRB2, ADGRE2, ADGRF4, ADGRG1, ADGRV1, ADHFE1, ADISSP, ADM, ADM5, ADPRS, ADRA2C, ADRB1, AFG1L, AFMID, AGA, AGBL3, AGBL5, AGER, AGMAT, AGO4, AGPAT4, AHNAK2, AIMP1, AIRIM, AJM1, AKAP19, AKAP3, AKAP6, AKNAD1, AKR1C1, AKR1C3, ALAD, ALDH16A1, ALDH1A3, ALDH7A1, ALDOC, ALG10B, ALG11, ALG12, ALG13, ALG14, ALKBH6, ALOX15, ALOX5AP, ALOXE3, ALPK3, ALS2CL, ALYREF, AMBRA1, AMDHD2, AMIGO1, AMN, AMOT, AMT, AMY2B, ANAPC10, ANAPC11, ANAPC15, ANG, ANGPTL4, ANK3, ANKAR, ANKFN1, ANKRD23, ANKRD24, ANKRD44, ANO10, ANXA9, AOAH, AOC2, AOC3, AOPEP, AP2A1, AP4S1, AP5S1, AP5Z1, APAF1, APCDD1, APH1B, APLP1, APOBEC3F, APOBEC3G, APOL1, APOLD1, APOOL, APPL2, ARAP3, ARFRP1, ARG2, ARHGAP11B, ARHGAP24, ARHGAP28, ARHGAP44, ARHGAP45, ARHGDIB, ARHGEF10L, ARHGEF19, ARHGEF2, ARHGEF37, ARHGEF4, ARHGEF7, ARHGEF9, ARID3A, ARID4B, ARK2N, ARL17B, ARL6, ARL6IP4, ARMC12, ARMCX4, ARMH1, ARNT2, ARPC4-TTLL3, ARRB2, ARSJ, ARSL, ARVCF, ASAH2B, ASAP3, ASB8, ASB9, ASF1A, ASPHD1, ATAD3A, ATF1, ATF3, ATG10, ATG2B, ATG4C, ATL1, ATP11C, ATP13A2, ATP1A3, ATP23, ATP5MF-PTCD1, ATP8A1, ATP8B4, ATPAF2, ATXN7L1, ATXN7L2, AUTS2, AVPI1, B4GALT4, B4GALT7, BAAT, BABAM2, BACE1, BACE2, BACH1, BACH2, BANK1, BARX2, BATF, BAZ2A, BBC3, BBS12, BBS5, BBS9, BCAM, BCKDK, BCL10, BCL2, BCL2L10, BCL2L14, BCL3, BCL7B, BCL9, BCO2, BEAN1, BEGAIN, BFSP1, BICDL1, BID, BIN3, BLZF1, BMAL1, BMP8B, BNIP2, BNIP5, BOD1, BOLA1, BOLA2B, BORCS6, BORCS7, BORCS8, BPHL, BRMS1, BRSK2, BTBD19, BTBD7, BTBD8, BTK, BTNL9, C11orf65, C12orf60, C14orf93, C15orf61, C15orf62, C16orf46, C16orf95, C17orf67, C19orf12, C19orf25, C19orf44, C1QTNF1, C1QTNF3, C1RL, C1orf105, C1orf21, C1orf210, C1orf35, C1orf50, C2orf72, C2orf76, C4orf33, C4orf36, C4orf46, C5orf63, C6orf163, C6orf52, C6orf89, C8orf82, C9orf40, C9orf72, CABLES1, CABYR, CACFD1, CACNA2D1, CACNB1, CALB2, CALHM2, CAMKMT, CAPN10, CAPN3, CAPS2, CARD10, CARD14, CARD19, CARD8, CARD9, CARF, CASD1, CASK, CASKIN2, CASP7, CASS4, CASZ1, CATSPER2, CAV2, CBFA2T2, CBLC, CBR1, CBX2, CBX7, CC2D2A, CCAR2, CCDC102A, CCDC110, CCDC112, CCDC120, CCDC121, CCDC125, CCDC13, CCDC136, CCDC137, CCDC150, CCDC159, CCDC163, CCDC167, CCDC17, CCDC191, CCDC22, CCDC24, CCDC28A, CCDC28B, CCDC30, CCDC40, CCDC43, CCDC57, CCDC61, CCDC66, CCDC7, CCDC74A, CCDC74B, CCDC77, CCDC78, CCDC80, CCDC85C, CCDC88B, CCDC92, CCDC97, CCL24, CCL26, CCL28, CCN2, CCNG2, CCNP, CCSER1, CCT6B, CD14, CD22, CD226, CD274, CD302, CD68, CD72, CDA, CDC42BPG, CDC42EP1, CDC45, CDC50B, CDCA3, CDCA5, CDH13, CDK10, CDK18, CDK20, CDK3, CDKL3, CDKL5, CDKN1A, CDKN2C, CDKN2D, CDKN3, CDNF, CDON, CDRT4, CDX2, CDYL, CEACAM19, CEMIP2, CEP112, CEP15, CEP72, CEP85L, CES4A, CFAP251, CFAP263, CFAP298, CFAP410, CFAP418, CFAP68, CFAP69, CFAP92, CFLAR, CFP, CFTR, CGA, CGN, CGRRF1, CHAC1, CHCHD1, CHCHD6, CHD4, CHIC2, CHKB, CHMP1B, CHMP2A, CHN2, CHRNA1, CHRNA10, CHRNA5, CHRNB1, CHSY3, CHUK, CIB1, CIB2, CIC, CIITA, CISD3, CISH, CLASP1, CLASRP, CLBA1, CLCN7, CLDN2, CLDN3, CLIP2, CLK3, CLMB, CLN8, CLPB, CLPSL2, CLYBL, CMKLR2, CNOT12, CNPY4, CNTF, CNTNAP1, COA5, COA8, COL16A1, COL17A1, COL18A1, COL1A1, COL4A2, COL5A2, COMMD10, COMMD4, COMTD1, COPS9, COPZ2, COQ10A, CORIN, CORO1B, COX14, COX18, COXFA4L3, CPA4, CPA6, CPLANE2, CPNE2, CPQ, CPS1, CPSF2, CRABP2, CRACDL, CRACR2A, CRACR2B, CRADD, CRAMP1, CREBRF, CREG2, CRELD1, CRLF3, CRPPA, CRTC2, CRY2, CRYAB, CRYBB3, CRYGS, CRYL1, CRYZL1, CSF1, CSGALNACT1, CSH1, CSH2, CSKMT, CSPG5, CSTB, CSTPP1, CTAGE4, CTHRC1, CTIF, CTNS, CTRL, CTSK, CTSO, CTSV, CTTNBP2NL, CTXN1, CUL7, CUZD1, CX3CL1, CXCL8, CXCR2, CYB561A3, CYB5R2, CYP19A1, CYP27B1, CYP4F12, CYP4F3, CYTIP, D2HGDH, DAAM1, DAB2, DACT1, DAPK1, DAPK3, DAZL, DBI, DBN1, DCLK2, DCLRE1C, DCP1A, DCP1B, DDAH2, DDB1, DDIAS, DDIT3, DDIT4, DDT, DDX54, DDX59, DEDD2, DEF6, DENND2C, DENND3, DEPDC5, DEPP1, DEPTOR, DET1, DFFB, DGAT1, DGAT2, DGCR6, DGKA, DGKG, DGKZ, DHDDS, DHPS, DHRS1, DHRS2, DHRS4, DHRS4L2, DHRS9, DHX58, DISP1, DLC1, DLG2, DLGAP4, DLL1, DLL4, DMAC2, DMC1, DMTN, DMWD, DNAAF11, DNAAF19, DNAAF4, DNAH1, DNAH12, DNAH17, DNAH3, DNAI4, DNAJB1, DNAJC16, DNAJC17, DNAJC18, DNAJC19, DNAJC22, DNAJC25-GNG10, DNAJC6, DNAL1, DNASE1L2, DNLZ, DNM3, DNMT3B, DOCK6, DOHH, DOK1, DOK4, DOK7, DOLK, DPCD, DPEP1, DPF1, DPM2, DPP3, DPP4, DPP7, DPRX, DPY19L4, DRAM1, DRAP1, DRC3, DRC8, DRC9, DUS3L, DUS4L, DUSP1, DUSP2, DUSP22, DUSP23, DUSP28, DUSP5, DXO, DYNC2H1, DYNC2I1, DYNC2LI1, DYRK1B, DYRK3, DYRK4, DZIP1L, E2F2, E4F1, EAF2, EARS2, EBI3, EBPL, ECE2, ECI1, ECI2, ECM1, ECSIT, EDEM2, EDEM3, EDN1, EEFSEC, EEIG1, EEPD1, EFCAB12, EFCAB13, EFCAB7, EFEMP2, EFNA5, EFNB1, EGFL8, EID1, EIF1AY, EIF3CL, EIF4E2, EIF4E3, ELAC1, ELMO3, ELOVL3, ELP1, EME2, EML2, EML3, EML5, EML6, EMP2, EMP3, EN2, ENO2, ENO3, ENPEP, ENPP2, ENPP5, ENTPD3, ENTREP1, ENTREP2, ENY2, EOLA1, EOLA2, EOMES, EPB41L4A, EPGN, EPHA1, EPHA4, EPHB6, EPHX2, EPOR, EPS8L1, ERC1, ERCC1, ERCC2, ERCC4, ERCC6, ERG, ERICH1, ERICH2, ERN1, ERO1B, ERV3-1, ESCO2, ESPL1, ESPN, ESRRA, ESYT3, ETFB, ETFBKMT, ETNK1, ETNK2, ETNPPL, ETV1, EVI5L, EVL, EVPL, EXOC5, EXOSC5, EXT1, F12, F8A1, F8A2, FAABTP, FAAH, FAAH2, FAAP20, FAAP24, FABP3, FADD, FADS1, FADS2, FAHD2A, FAHD2B, FAM110A, FAM114A2, FAM117A, FAM151B, FAM156A, FAM156B, FAM161B, FAM167B, FAM184A, FAM219A, FAM219B, FAM220A, FAM228B, FAM229A, FAM32A, FAM3C, FAM43A, FAM47E, FAM78B, FAM81A, FAM86B1, FANCC, FANCM, FAS, FASLG, FAXC, FAXDC2, FBF1, FBLN1, FBN1, FBRSL1, FBXL15, FBXL2, FBXO15, FBXO2, FBXO25, FBXO31, FBXO4, FBXO46, FBXO48, FBXO6, FBXW10, FBXW9, FCER1G, FCGR2A, FCHO2, FCMR, FECH, FER1L6, FERMT3, FGF18, FGF20, FGF9, FGFBP1, FGFR3, FGFR4, FHIT, FHOD1, FHOD3, FIG4, FIZ1, FKBP7, FLRT3, FLVCR2, FLYWCH1, FMO5, FN1, FNTB, FOLR1, FOSB, FOSL1, FOXD1, FOXN2, FOXN3, FOXP4, FRA10AC1, FRAT2, FRMD3, FRMD4A, FRRS1, FSCN3, FTCD, FTCDNL1, FTSJ1, FUNDC1, FXN, FXR2, FXYD3, FYRD1, FZD2, FZD8, G3BP2, GABRE, GABRR2, GADD45A, GADD45GIP1, GAL3ST2, GALM, GALNT4, GALNT5, GARIN1B, GARIN5A, GARNL3, GATA2, GATM, GBA1, GBP3, GCA, GCNA, GCOM1, GDI1, GDPGP1, GEMIN2, GFUS, GGA2, GGA3, GGACT, GGH, GH2, GIGYF1, GIT1, GJA3, GK, GK5, GKAP1, GLB1L, GLDN, GLRX2, GLS2, GLT8D1, GLTP, GLUL, GLYCTK, GMDS, GMIP, GMPPB, GMPR, GNA14, GNAI1, GNAL, GNAZ, GNB5, GNG10, GNG2, GNRH1, GOLGA2, GOLGA8A, GOLT1A, GON7, GORASP1, GOT1, GPATCH2, GPC1, GPC3, GPC4, GPHN, GPHRA, GPHRB, GPKOW, GPLD1, GPR137, GPR137B, GPR37, GPX8, GRAMD4, GRHL2, GRIK5, GRK3, GRK4, GSAP, GSDMA, GSDMD, GSDME, GSTA4, GSTM2, GSTT1, GTF2F1, GTF2H4, GTF2IRD2, GTPBP3, GXYLT2, GZF1, GZMM, H1-6, H2AC13, H2AC15, H2AC21, H2AC8, H2BC14, H3-5, H3-7, H3C1, H3C11, H3C12, H3C6, H4C12, H6PD, HABP4, HACL2, HAGH, HAGHL, HAL, HAMP, HARBI1, HAS2, HAUS4, HAUS8, HBA2, HBEGF, HBG2, HBP1, HCCS, HCFC1R1, HDAC11, HDAC4, HDDC2, HDDC3, HELQ, HELZ2, HES4, HES7, HGD, HGH1, HGSNAT, HHEX, HHIPL2, HID1, HIVEP3, HLA-DOB, HLX, HMBOX1, HMGN5, HMMR, HMOX1, HNF4G, HNMT, HNRNPA1L2, HOMER2, HOMEZ, HOOK3, HOXA11, HOXA2, HOXA3, HOXA7, HOXB5, HOXD10, HPS1, HRCT1, HS3ST3B1, HSD3B7, HSF4, HSH2D, HSPA12A, HSPA1A, HSPA1B, HSPA1L, HSPA5, HSPA6, HTT, HUNK, HYAL3, ICA1L, ICAM3, ID3, IDH3G, IDUA, IFI27, IFI27L2, IFI35, IFIT2, IFITM1, IFITM2, IFNAR2, IFNE, IFNLR1, IFT122, IFT22, IFT38, IFT43, IFT56, IFT81, IFT88, IFTAP, IGFL4, IGFLR1, IGFN1, IGSF9, IGSF9B, IKBKE, IKZF2, IL11, IL11RA, IL12A, IL17RC, IL17RE, IL1R1, IL1RAP, IL20RB, IL33, IL6R, IL7, IL7R, ILDR1, IMMP2L, IMPA1, IMPACT, INAVA, INCA1, ING4, ING5, INHBB, INKA2, INPP1, INPP5J, IP6K1, IPO11, IQCE, IQCJ-SCHIP1, IQCK, IQGAP3, IRAK1BP1, IRF1, IRF2BP2, IRF7, IRS2, IRX3, ISG20, ISOC2, ISX, ISYNA1, ITGA1, ITGA10, ITGB5, ITGB6, ITPA, ITPR1, IZUMO1, JAK1, JMJD4, JOSD2, JUP, KANSL1, KATNAL1, KATNIP, KBTBD3, KBTBD4, KCNAB1, KCNAB3, KCNC4, KCNE1, KCNJ11, KCNJ14, KCNMB3, KCNN2, KCNN4, KCTD11, KCTD14, KCTD18, KCTD20, KCTD21, KCTD7, KDM5B, KDM6B, KDM8, KHK, KIAA0319L, KIAA0513, KIF20B, KIF26B, KIFC2, KISS1, KLC3, KLF12, KLF7, KLHDC1, KLHDC10, KLHDC8B, KLHDC9, KLHL20, KLHL24, KLHL26, KLHL28, KLHL35, KLK10, KLK14, KLRK1, KMT5C, KPNA5, KPTN, KRABD2, KREMEN1, KREMEN2, KRT13, KRT15, KRT81, KRTAP3-1, KRTCAP3, KYAT1, L3HYPDH, L3MBTL4, LACC1, LARGE2, LAT, LAT2, LBX2, LCA5L, LCE3E, LDB1, LDLR, LDLRAP1, LENG8, LEPR, LETM2, LGR4, LHX4, LIME1, LIMS1, LIN37, LIN52, LINS1, LIPE, LIPT1, LIPT2, LMBR1L, LMNTD1, LMTK1, LMTK2, LNP1, LONP1, LOXL3, LPCAT1, LPIN1, LPIN3, LPP, LRFN1, LRMDA, LRP10, LRP3, LRRC14, LRRC17, LRRC20, LRRC27, LRRC34, LRRC37A3, LRRC3B, LRRC41, LRRC49, LRRC61, LRRN4, LRTOMT, LSM11, LSMEM1, LSS, LTB, LTB4R2, LTBP4, LURAP1L, LXN, LY6G6C, LY96, LYRM1, LYSMD1, LYSMD4, LZTFL1, LZTS2, MAB21L3, MAD1L1, MAFF, MAGED1, MAGI1, MALL, MAMDC4, MAMLD1, MAN1A2, MAN2A2, MANEA, MAOA, MAP1LC3B, MAP1LC3B2, MAP1S, MAP2K6, MAP3K10, MAP3K11, MAP3K12, MAP3K3, MAP3K4, MAP3K5, MAP3K6, MAP3K7CL, MAP3K8, MAP6D1, MAP7D2, MAPK8, MAPKAP1, MAPT, MARCHF9, MARCKSL1, MARK1, MAST1, MBD6, MBNL2, MBP, MC1R, MCF2L, MCRIP2, MDC1, MDFI, MDFIC, MEAK7, MECOM, MED11, MED19, MED20, MED7, MEF2A, MERTK, METAP1D, METRN, METTL1, METTL13, METTL18, METTL23, MEX3A, MFNG, MFSD8, MGAT4A, MGLL, MICAL2, MICOS13, MIEF2, MIEN1, MIF4GD, MIIP, MILR1, MIMS1, MINDY1, MINDY4, MIPOL1, MISO1, MKNK2, MKS1, MMAA, MMAB, MMRN2, MNMIP1, MOCS3, MORN3, MOSPD3, MOV10, MPLKIP, MPPE1, MPV17, MPZL2, MR1, MRAS, MRM1, MRNIP, MROH6, MRPL19, MRPL21, MRPL35, MRPL48, MRPL53, MRPL55, MRPS14, MSANTD4, MSH5, MSL2, MST1R, MSX1, MT-ATP8, MTCP1, MTERF4, MTHFSD, MTMR10, MTMR8, MTNR1A, MTRFR, MTSS1, MTURN, MUC1, MX1, MXD4, MYB, MYCBP, MYCL, MYH14, MYH3, MYH9, MYL11, MYLK, MYNN, MYO15B, MYO1E, MYOM2, MYPOP, MYRFL, MZT2B, NAA38, NAA60, NACC1, NAGPA, NAIF1, NAPEPLD, NAT14, NAV1, NBPF11, NBPF15, NBPF3, NBPF9, NCBP3, NCK2, NCKAP5, NCOA2, NCOA7, NDRG1, NDRG2, NDST2, NDUFA11, NDUFAF8, NDUFB7, NDUFC1, NDUFS2, NEB, NECTIN1, NECTIN3, NEDD9, NEK10, NEK11, NEK3, NENF, NEU4, NEURL4, NFATC2IP, NFIA, NFIC, NFXL1, NHSL1, NICN1, NICOL1, NIFK, NIN, NIPAL2, NIPSNAP3B, NKAP, NLRC5, NLRX1, NME2, NMNAT1, NMNAT3, NMU, NOC4L, NOCT, NOD1, NOL9, NOMO3, NOS2, NOTCH3, NOTCH4, NPHP4, NPIPA1, NPIPA2, NPIPA7, NPIPA8, NPL, NPR2, NPTX2, NR1H2, NR3C2, NR4A1, NR4A2, NR6A1, NRBP2, NRF1, NRGN, NRL, NRM, NSRP1, NSUN3, NT5C, NT5C2, NT5DC3, NTRK2, NUDCD2, NUDT13, NUDT14, NUDT17, NUDT22, NUDT6, NUDT7, NUP42, NUP62CL, NXPH4, NYAP2, OARD1, OASL, OAZ3, OCEL1, ODF2, OGFR, OGG1, OLAH, OPA3, OPHN1, OR2B6, OR2D2, ORC2, ORMDL2, ORMDL3, OSBPL3, OSBPL7, OSCAR, OSCP1, OSR2, OTUD5, OTX1, OVGP1, OXSM, P2RY11, P2RY2, P3H1, PABIR3, PAG1, PAK4, PAK6, PAM, PAM16, PANK1, PANX2, PAPPA, PAPPA2, PAQR6, PAQR7, PARD6A, PARG, PARP10, PARP11, PARP8, PARS2, PAX6, PAX8, PAXX, PBX1, PBX2, PBX3, PBX4, PBXIP1, PC, PCDH7, PCED1A, PCED1B, PCGF1, PCK2, PCNX1, PCNX3, PCOLCE, PCOLCE2, PCP4, PDCD2L, PDE2A, PDE4A, PDE5A, PDE9A, PDGFB, PDGFRL, PDK2, PDLIM7, PDZK1IP1, PELI3, PET117, PEX11A, PEX12, PEX14, PF4, PFKFB3, PFKFB4, PFKP, PGAP3, PGAP6, PGLS, PGM2L1, PGM5, PHACTR2, PHACTR3, PHF11, PHF7, PHKG1, PHLDB3, PHLPP2, PHOSPHO1, PHOSPHO2, PIAS3, PICK1, PID1, PIGK, PIGL, PIGV, PIH1D2, PIK3CA, PIM2, PIP4P1, PIP4P2, PIP5KL1, PIPOX, PITPNC1, PITX1, PIWIL1, PJVK, PKIG, PKN1, PKN3, PKNOX1, PLA2G12A, PLA2G12B, PLA2G4C, PLAAT3, PLAAT4, PLAAT5, PLAC1, PLAG1, PLAT, PLAUR, PLB1, PLCB4, PLCD1, PLCD3, PLCD4, PLCE1, PLCG2, PLCXD2, PLEKHA3, PLEKHA4, PLEKHA5, PLEKHA6, PLEKHA7, PLEKHB1, PLEKHG1, PLEKHG6, PLEKHH1, PLEKHH2, PLEKHH3, PLEKHM1, PLEKHN1, PLGLB1, PLGRKT, PLIN5, PLK3, PLPP5, PLXNA2, PLXNB1, PLXNC1, PLXND1, PMAIP1, PMEPA1, PML, PMS1, PNPLA4, PNPLA7, POC1B-GALNT4, PODXL2, POGZ, POLG2, POLI, POLM, POLR1F, POLR2B, POLR2J2, POM121C, POMT1, POPDC2, POU6F1, PPARGC1A, PPARGC1B, PPIC, PPIL6, PPM1F, PPM1J, PPM1M, PPM1N, PPP1R12C, PPP1R13L, PPP1R14D, PPP1R16A, PPP1R1C, PPP1R2, PPP1R35, PPP1R3B, PPP2R1A, PPP2R3A, PPP2R5B, PPP6R2, PPT2, PRDM10, PRDM15, PRDX3, PRF1, PRICKLE2, PRKCA, PRKCG, PRKCZ, PRLR, PRMT6, PRPSAP2, PRR4, PRR5-ARHGAP8, PRR5L, PRRG2, PRRT2, PRSS27, PRSS3, PRSS53, PRXL2B, PSD, PSD3, PSD4, PSG2, PSG4, PSG5, PSG9, PSMB10, PSMB9, PSMG4, PSORS1C1, PSTK, PSTPIP2, PTCD1, PTGER2, PTGR3, PTHLH, PTPA, PTPMT1, PTPN21, PTPN22, PTPN4, PTPRE, PTPRN2, PTPRS, PTRH1, PTRH2, PUS7, PUS7L, PWWP2A, PWWP2B, PYGM, PYROXD2, QRICH1, QRICH2, QTGAL, RAB11FIP1, RAB11FIP2, RAB15, RAB26, RAB27A, RAB36, RAB38, RAB3A, RAB3C, RAB3GAP2, RAB40AL, RAB40B, RAB43, RAB4B, RABEP2, RABGGTA, RABL2B, RAC2, RAC3, RAD23A, RAD51B, RAD52, RALGDS, RAP1GAP, RAP1GAP2, RAPGEF1, RAPGEF2, RAPGEF3, RARA, RARRES2, RASGEF1B, RASSF4, RASSF9, RBBP9, RBKS, RBM14-RBM4, RBM18, RBM23, RBMS3, RBP5, RBPMS, RBSN, RC3H1, RC3H2, RCBTB2, RCOR3, REC8, REEP2, REN, REPS2, RERE, REX1BD, REXO4, RFFL, RFNG, RFT1, RFX2, RFX3, RFXANK, RGCC, RGPD5, RGPD6, RGS11, RGS12, RGS19, RGS5, RGS6, RGS9, RHBDD3, RHBDF2, RHBDL1, RHBG, RHOQ, RHOV, RHPN1, RIBC2, RILP, RILPL1, RIN2, RLN2, RMDN1, RNASE4, RNASEH2B, RND1, RNF10, RNF123, RNF144B, RNF146, RNF208, RNF223, RNF25, RNF39, RNF5, RNPEPL1, ROMO1, RP9, RPA4, RPAP1, RPP25, RPS10-NUDT3, RPS17, RPS6KA2, RPS6KA3, RPS6KA5, RPS6KB2, RPS6KL1, RPTOR, RPUSD3, RRAGB, RRAGD, RRBP1, RREB1, RSAD2, RSKR, RSU1, RTN2, RTN4IP1, RTN4RL2, RUBCN, RUFY1, RUMY4, RUNDC3B, SAA1, SAA2, SACK1E, SALL4, SAMTOR, SAPCD1, SASH1, SAXO2, SBSN, SCAF1, SCAMP3, SCAMP4, SCARF2, SCGB2A1, SCHIP1, SCIN, SCML2, SCN8A, SCOC, SCRN2, SDC3, SDF2L1, SDHAF2, SDSL, SEC14L2, SECTM1, SELENOM, SEMA3G, SEMA4C, SEMA6A, SEMA6C, SENP8, SEPTIN4, SEPTIN5, SEPTIN6, SERAC1, SERF1B, SERPINA1, SERPINB8, SERPINI1, SETD7, SETMAR, SGF29, SGK3, SGSM2, SGSM3, SH2B2, SH2D5, SH3BGR, SH3BGRL, SH3BP1, SH3TC1, SHANK2, SHC4, SHCBP1, SHLD1, SHLD3, SHOC2, SHPRH, SHROOM1, SIDT2, SIL1, SIRT4, SIRT5, SIVA1, SKIDA1, SLAIN1, SLC12A6, SLC12A8, SLC15A2, SLC16A1, SLC16A4, SLC16A6, SLC16A9, SLC18B1, SLC19A3, SLC22A11, SLC22A15, SLC25A1, SLC25A14, SLC25A15, SLC25A20, SLC25A25, SLC25A29, SLC25A41, SLC25A48, SLC27A3, SLC27A4, SLC2A11, SLC2A6, SLC35A2, SLC35B3, SLC35D3, SLC36A4, SLC38A12, SLC38A6, SLC39A11, SLC39A3, SLC39A4, SLC44A3, SLC44A4, SLC44A5, SLC45A2, SLC46A1, SLC47A1, SLC48A1, SLC4A2, SLC50A1, SLC51A, SLC66A1, SLC66A2, SLC68A1, SLC6A13, SLC6A16, SLC6A6, SLC6A8, SLC71A2, SLC7A11, SLC7A6, SLC9A4, SLC9A5, SLC9A8, SLC9B1, SMAGP, SMARCD3, SMIM22, SMIM29, SMIM8, SMN1, SMN2, SMOX, SMPD2, SNAP47, SNAPC1, SNCAIP, SNORC, SNRK, SNRNP25, SNRNP35, SNRNP48, SNX12, SNX15, SNX21, SNX24, SNX29, SNX31, SOCS2, SOWAHB, SP110, SP5, SPATA20, SPATA24, SPATA2L, SPATA6, SPATA6L, SPATC1L, SPATS2L, SPCS2, SPIN2B, SPINK4, SPRED2, SPRR2E, SPSB1, SPSB3, SPTSSB, SQOR, SREBF1, SREK1IP1, SRMS, SRPX, SRRM2, SS18L1, SS18L2, SSBP4, ST3GAL2, ST3GAL3, ST6GALNAC1, ST6GALNAC2, ST6GALNAC4, ST7, ST7L, STAC3, STAG2, STARD9, STEAP4, STIMATE, STING1, STK11, STK16, STK31, STK32A, STK36, STPG1, STX11, STX16, STX1A, STX5, STYXL1, SUGCT, SULT1A2, SULT1A3, SULT1C4, SUMF2, SUPT20H, SUPT3H, SURF2, SUSD1, SUSD4, SVBP, SWSAP1, SYF2, SYK, SYNE1, SYNE4, SYT5, SYT8, TAC3, TACO1, TADA2B, TAF10, TAF1A, TAF1C, TAGLN, TAMALIN, TANC2, TARS2, TATDN2, TATDN3, TBC1D1, TBC1D10A, TBC1D10B, TBC1D2, TBC1D22A, TBC1D24, TBC1D25, TBC1D30, TBC1D5, TBX19, TBXAS1, TCEAL1, TCEAL3, TCEANC, TCF4, TCF7, TCP11L2, TCTN2, TECPR1, TENM3, TENT5C, TEPSIN, TEX19, TEX9, TFF1, TFPI2, TFPT, TG, TGFB1, TGFB2, TGIF2, THAP10, THAP2, THAP6, THBS3, THEMIS2, THG1L, THOC6, THRA, THYN1, TICAM2, TIGD5, TIMM29, TINF2, TIPE1, TLDC2, TLE2, TLK2, TLR5, TLR6, TM2D1, TM2D2, TM4SF1, TM4SF18, TM4SF19, TM6SF2, TM9SF1, TMC4, TMC8, TMED1, TMED6, TMED7-TICAM2, TMED9, TMEFF1, TMEM106A, TMEM116, TMEM117, TMEM132A, TMEM135, TMEM139, TMEM160, TMEM167B, TMEM17, TMEM170A, TMEM170B, TMEM171, TMEM175, TMEM184A, TMEM185A, TMEM187, TMEM217, TMEM222, TMEM255B, TMEM38A, TMEM44, TMEM45A, TMEM60, TMEM81, TMEM86B, TMEM9, TMOD2, TMPRSS13, TMPRSS2, TMPRSS4, TMSB4Y, TNFAIP8, TNFRSF10C, TNFRSF11B, TNFSF9, TNIK, TNK2, TNNI2, TNNI3, TNNT1, TNRC6B, TNRC6C, TNXB, TOGARAM1, TOMM40L, TOP6BL, TOR1AIP2, TOX2, TP53I11, TPCN2, TPGS1, TPH1, TPM2, TPRA1, TRABD2A, TRADD, TRAF1, TRAF3IP3, TRANK1, TRAPPC1, TRAPPC14, TRAPPC5, TRAPPC6A, TREX1, TRIB2, TRIM10, TRIM21, TRIM22, TRIM26, TRIM3, TRIM32, TRIM34, TRIM36, TRIM38, TRIM4, TRIM47, TRIM58, TRIM65, TRIM68, TRIOBP, TRIP6, TRIQK, TRIT1, TRMO, TRMT10B, TRMT1L, TRMT2A, TRNAU1AP, TRNP1, TROAP, TRPC1, TRPT1, TSC2, TSEN34, TSPAN2, TSPAN31, TSPAN33, TSPYL2, TSSK3, TTC21B, TTC32, TTC33, TTC39B, TTC6, TTC9B, TTLL1, TTLL11, TTLL3, TTLL4, TTYH1, TUBA1A, TUFT1, TUSC3, TUT7, TVP23B, TXNDC17, TYRO3, U2AF1L4, UAP1L1, UBAC2, UBE2C, UBE2NL, UBN2, UBTD1, UBTD2, UBXN6, UCP2, UIMC1, ULK1, ULK2, UNC13B, UNKL, UPK3BL1, UPRT, UQCC5, URAD, USE1, USP11, USP30, USP5, UTP6, UVSSA, VAMP5, VANGL2, VAV2, VAV3, VEGFB, VEPH1, VGF, VILL, VIM, VLDLR, VMA12, VMAC, VOPP1, VPS16, VPS37D, VPS51, VPS53, VPS9D1, VTI1B, VWA5A, WBP2, WDR18, WDR45, WDR54, WDR72, WDR81, WHRN, WIPI1, WIPI2, WNK2, WNK4, WNT10A, WNT5B, WNT7B, WRN, WWC3, WWTR1, XDH, XK, XPA, XYLB, XYLT1, YAF2, YEATS4, YIF1A, YIPF2, YIPF5, YJU2B, YPEL1, YPEL3, ZBED8, ZBTB12, ZBTB17, ZBTB22, ZBTB43, ZBTB45, ZBTB46, ZBTB47, ZBTB49, ZC2HC1A, ZCCHC17, ZCCHC24, ZDHHC12, ZDHHC14, ZDHHC8, ZFAND2A, ZFC3H1, ZFHX2, ZFPL1, ZFPM1, ZG16B, ZGLP1, ZHX2, ZHX3, ZKSCAN2, ZMAT5, ZMYM1, ZMYND15, ZNF10, ZNF16, ZNF160, ZNF169, ZNF174, ZNF18, ZNF19, ZNF20, ZNF212, ZNF214, ZNF221, ZNF230, ZNF233, ZNF236, ZNF256, ZNF264, ZNF267, ZNF280D, ZNF292, ZNF32, ZNF329, ZNF335, ZNF34, ZNF35, ZNF383, ZNF385A, ZNF391, ZNF396, ZNF408, ZNF420, ZNF428, ZNF430, ZNF432, ZNF441, ZNF446, ZNF462, ZNF468, ZNF484, ZNF487, ZNF488, ZNF490, ZNF493, ZNF514, ZNF532, ZNF540, ZNF546, ZNF554, ZNF555, ZNF559, ZNF563, ZNF565, ZNF57, ZNF574, ZNF584, ZNF589, ZNF596, ZNF605, ZNF613, ZNF621, ZNF646, ZNF668, ZNF678, ZNF699, ZNF701, ZNF704, ZNF708, ZNF71, ZNF749, ZNF75A, ZNF764, ZNF765, ZNF77, ZNF774, ZNF775, ZNF778, ZNF784, ZNF785, ZNF805, ZNF81, ZNF821, ZNF845, ZNF852, ZNF865, ZNF875, ZNG1F, ZNHIT2, ZP3, ZRANB3, ZSCAN12, ZSCAN2, ZSCAN20, ZSCAN29, ZSCAN5A, ZSWIM1
